Paper: PMC10920091
Gene lists read by software from the paper's tables and supplementary files (Rummagene). Names were converted to human gene symbols, whatever the organism studied; row order is not kept.

Column: MOL2-18-707.nxml-Table_1-Gene
Genes (5): DHX9, HPRT1, TBP, PUM1, TUBA1B
